Gene lists read by software from the paper's tables and supplementary files (Rummagene). Names were converted to human gene symbols, whatever the organism studied; row order is not kept.

Genes (6): BTBD9 GLO1 MAP2K5 MEIS1 SKOR1 TOX3
Column: v1.xml-Table_2-Gene

Genes (7): CAPNS1 ELFN1 GLO1 MAP2K5 MEIS1 SKOR1 UBASH3B
Column: v1.xml-Table_3-Gene

Genes (7): BTBD9 GLO1 LMX1B MAP2K5 MEIS1 PTPRD TOX3
Column: v1.xml-Table_4-Gene

Paper: PMC11496024
